Paper: PMC11544952
Source: Rummagene, which extracts columns of genes from supplementary tables. Genes are given as human symbols even where the study used another organism, and not in the table's order.

Column: cells-13-01763.nxml-Table_1-Protein
Genes (6): SCN1A, KCNT1, CACNA1G, SCN8A, SCN2A, KCNQ2
